Paper: PMC9025601
Gene lists read by software from the paper's tables and supplementary files (Rummagene). Names were converted to human gene symbols, whatever the organism studied; row order is not kept.

Column: life-12-00502.nxml--Gene
Caption: hypomethylated and 22 hypermethylated in PD, with a methylation difference >0.5 of the M-value (**Table 1**)  Differentially methylated genes and CpGs in human cortex comparing PD-affected cases with healthy individualsMSRATP73B3GNT7PIAS4C21orf56PTPRN2TM9SF1CYP2E1PRKACGZNF879HLA-DPB2MOBKL2ABPIL1LOC441666WWC2ASPGTHSD4INSCLGALS8MYO15AGVIN1BEND7PLXNC1NAPSBSCARA5DAB1CDH13DLGAP2BANPDIP2CD2HGDHCPAMD8C11orf53LOC375190MGAT5NFKBIL2RASL10BGPR83B3GALT1IGSF9BDCUN1D2AGAP1KCNMB3LOC284412AGPAT4RFC3FGR
Genes (41): AGAP1, AGPAT4, ASPG, B3GALT1, B3GNT7, BANP, BEND7, BPIFB2, CDH13, CPAMD8, CYP2E1, D2HGDH, DAB1, DCUN1D2, DIP2C, DLGAP2, FGR, GPR83, IGSF9B, INSC, KCNMB3, LGALS8, MGAT5, MOB3A, MSRA, MYO15A, PIAS4, PLXNC1, POU2AF2, PRKACG, PTPRN2, RASL10B, RFC3, SCARA5, SPATC1L, THSD4, TM9SF1, TONSL, TP73, WWC2, ZNF879
